Source: Rummagene, which extracts columns of genes from supplementary tables. Genes are given as human symbols even where the study used another organism, and not in the table's order.

Genes (11): CHD1, CHD2, EP300, HDAC2, POLR2A, RAD21, RCOR1, SIN3A, SMC3, TAF1, TARDBP
Column: supplementary_table_s1-s6_bbaf721.xlsx-Table_S3-Unnamed_11

Genes (40): ATF3, BHLHE40, CHD1, CHD2, CREB1, CTCF, EGR1, ELF1, ELK1, EP300, FOS, FOXK2, FOXM1, GABPA, HDAC2, JUND, MAFK, MAX, MAZ, MXI1, MYC, NRF1, POLR2A, RAD21, RCOR1, REST, RFX5, SIN3A, SMC3, SP1, SRF, TAF1, TARDBP, TCF12, USF1, USF2, YY1, ZBTB33, ZBTB40, ZNF24
Column: supplementary_table_s1-s6_bbaf721.xlsx-Table_S4-Motifs_of_co-occurring_DNA_binding_proteins_detected_by_EpiXFormer

Genes (262): ARNT2, ASCL1, ATF2, ATF6, ATOH7, BATF, BHLHE40, BHLHE41, BNC2, CDX1, CDX2, CEBPA, CREB1, CREB3, CREB3L1, CREB3L4, CREM, CTCF, CTCFL, DBP, DMRTA1, DUXA, E2F1, E2F2, E2F3, E2F4, E2F6, E2F8, EBF1, EBF3, EGR1, EGR2, EGR3, EGR4, EHF, ELF1, ELF2, ELF3, ELF4, ELK1, ELK3, ELK4, EPAS1, ERF, ESR2, ETV5, ETV6, ETV7, FERD3L, FEZF2, FIGLA, FOS, FOSL2, FOXA2, FOXB1, FOXC1, FOXC2, FOXD3, FOXL1, FOXP3, GABPA, GCM1, GCM2, GLI3, GLIS2, GMEB2, GSC2, GSX1, GSX2, HES1, HES2, HES5, HES6, HES7, HEY1, HIF1A, HINFP, HNF1A, HNF1B, HOXA6, HOXA7, HOXA9, HOXB13, HSF4, INSM1, IRF2, IRF5, IRF6, IRF7, IRF8, KLF10, KLF11, KLF12, KLF13, KLF15, KLF16, KLF17, KLF2, KLF3, KLF4, KLF5, KLF6, KLF7, KLF9, LBX2, MAF, MAFA, MAFF, MAX, MEF2A, MEF2C, MEIS1, MEOX2, MITF, MLXIPL, MNT, MSANTD3, MSC, MYBL1, MYC, MYCN, NFIB, NFIC, NFIL3, NFIX, NFYA, NFYC, NHLH1, NHLH2, NKX2-2, NKX2-3, NKX2-4, NKX2-8, NR1I2, NRL, OLIG3, ONECUT3, OVOL1, PATZ1, PAX2, PAX3, PAX6, PAX8, PBX3, PGR, PHOX2A, PHOX2B, PKNOX1, PLAG1, PLAGL2, POU3F2, POU3F3, POU4F1, POU4F3, POU5F1B, PPARG, PRDM9, PROP1, RARA, REL, RFX1, RFX2, RFX3, RORB, RORC, RREB1, SCRT2, SHOX, SNAI1, SOHLH2, SOX13, SOX18, SOX2, SOX4, SOX8, SOX9, SP1, SP2, SP3, SP4, SP8, SP9, SRY, TBP, TBR1, TBX18, TBX19, TBX2, TBX4, TBX5, TBXT, TCF12, TCF3, TCFL5, TEAD1, TEAD2, TFAP2A, TFAP2B, TFAP2C, TFAP4, TFCP2, TFE3, TFEB, TFEC, TGIF2LY, THRA, THRB, TP53, TP63, TP73, USF1, USF2, VAX1, XBP1, YY2, ZBED1, ZBED2, ZBED4, ZBTB11, ZBTB14, ZBTB17, ZBTB24, ZBTB33, ZBTB7A, ZBTB7C, ZEB1, ZFP14, ZFP42, ZFP57, ZIC1, ZIC4, ZIC5, ZIM3, ZKSCAN3, ZNF135, ZNF136, ZNF140, ZNF148, ZNF184, ZNF213, ZNF281, ZNF320, ZNF324, ZNF354A, ZNF384, ZNF416, ZNF417, ZNF454, ZNF460, ZNF558, ZNF669, ZNF675, ZNF677, ZNF682, ZNF684, ZNF701, ZNF740, ZNF770, ZNF784, ZNF8, ZNF816, ZNF93
Column: supplementary_table_s1-s6_bbaf721.xlsx-Table_S4-Unnamed_1

Genes (17): CEBPB, CTCF, EGR1, ELF1, JUND, MAX, POLR2A, RAD21, REST, SIN3A, SP1, SRF, TCF7L2, TEAD4, USF1, YY1, ZBTB33
Column: supplementary_table_s1-s6_bbaf721.xlsx-Table_S4-Unnamed_4

Genes (173): ARNT2, ATF4, BACH2, BATF, BATF3, BHLHE41, BNC2, CEBPA, CEBPE, CEBPG, CREB3L4, CTCF, CTCFL, DBP, DMRTA1, E2F8, EBF1, EGR1, EGR2, EGR3, EGR4, ELF2, ELF3, ELF4, ELK4, ESR2, ETV4, ETV6, ETV7, FIGLA, FOS, FOSL1, FOSL2, FOXB1, FOXC1, FOXC2, FOXD3, FOXE1, FOXS1, GLIS2, GMEB2, HES1, HES5, HEY1, HNF1A, HNF1B, HOXA10, HOXA5, HOXA7, INSM1, IRF5, ISL2, JDP2, JUNB, JUND, KLF1, KLF10, KLF11, KLF12, KLF13, KLF16, KLF2, KLF4, KLF7, LBX1, MEF2A, MITF, MLXIPL, MYC, MYCN, NFE2, NFIL3, NR1I2, NR2C2, PATZ1, PAX1, PAX2, PAX6, PAX8, PAX9, PGR, PHOX2A, PHOX2B, PLAG1, POU3F1, POU3F2, POU3F3, POU4F1, POU4F3, POU5F1, POU5F1B, POU6F1, PPARG, PRDM9, PROP1, REST, RFX2, RFX5, RORB, RORC, RREB1, SIX1, SIX2, SNAI3, SOX13, SOX2, SP2, SP3, SP4, SP8, SP9, SPIB, SPIC, TBP, TBX4, TBX5, TCF12, TCF3, TCF7, TCF7L1, TCFL5, TEAD2, TEF, TFAP2A, TFAP2B, TFAP2C, TFE3, TFEB, TFEC, TGIF2LX, TGIF2LY, THAP1, THRB, TP73, USF2, VAX1, VSX1, VSX2, YY2, ZBED1, ZBED4, ZBTB11, ZBTB14, ZBTB18, ZBTB24, ZBTB7A, ZEB1, ZFP14, ZFP42, ZFP57, ZIC4, ZIC5, ZKSCAN3, ZNF135, ZNF148, ZNF213, ZNF24, ZNF320, ZNF35, ZNF354A, ZNF384, ZNF454, ZNF530, ZNF582, ZNF669, ZNF675, ZNF682, ZNF701, ZNF740, ZNF76, ZNF8, ZNF816, ZNF93
Column: supplementary_table_s1-s6_bbaf721.xlsx-Table_S4-Unnamed_5

Genes (34): ATF3, BHLHE40, CEBPB, CHD2, CREB1, CTCF, ELF1, EP300, FOXK2, GABPA, HDAC2, JUND, MAFK, MAX, MXI1, MYC, NRF1, POLR2A, RAD21, REST, SIN3A, SMC3, SP1, SRF, TAF1, TARDBP, TCF7L2, TEAD4, USF1, USF2, YY1, ZBTB33, ZBTB40, ZNF24
Column: supplementary_table_s1-s6_bbaf721.xlsx-Table_S4-Unnamed_8

Genes (238): ALX3, ARNT2, ATF2, ATF3, ATF4, ATF6, BARX2, BATF3, BCL11A, BHLHE41, BNC2, CEBPA, CEBPB, CEBPD, CEBPE, CEBPG, CLOCK, CREB1, CREB3L4, CREM, CTCF, CTCFL, DBP, DLX1, DMRTA1, DMRTC2, DUX4, DUXA, E2F1, E2F2, E2F3, E2F4, E2F8, EBF1, EBF3, EGR1, EGR2, EGR4, EHF, ELF1, ELF2, ELF3, ELF4, ELK1, ELK3, ELK4, ESR2, ETV4, ETV6, ETV7, FIGLA, FOS, FOSL1, FOSL2, FOXA1, FOXA2, FOXA3, FOXB1, FOXC1, FOXC2, FOXD3, FOXE1, FOXK1, FOXP1, FOXP3, FOXP4, FOXS1, GABPA, GLI3, GLIS2, GSX1, HES1, HES2, HES5, HEY1, HEY2, HNF1A, HNF1B, HNF4A, HNF4G, HOXA10, HSF4, IKZF1, IRF5, IRF7, JDP2, JUNB, KLF10, KLF11, KLF12, KLF13, KLF14, KLF16, KLF2, KLF3, KLF4, KLF5, KLF6, KLF7, KLF9, LIN54, MAF, MAFA, MAFF, MAX, MEF2A, MEF2B, MEF2C, MEF2D, MEIS1, MEIS2, MGA, MITF, MIXL1, MLX, MLXIPL, MNT, MXI1, MYBL2, MYC, MYCN, MYOD1, NEUROD1, NEUROG2, NFIB, NFIC, NFIL3, NFIX, NHLH2, NR1I2, NR2F1, NR6A1, NRL, ONECUT1, OSR2, PATZ1, PAX1, PAX2, PAX3, PAX6, PAX8, PBX2, PHOX2A, PHOX2B, POU4F1, POU4F3, PPARG, PRDM9, PROP1, RARG, RAX2, REL, RELA, RFX7, RORB, RORC, RREB1, RUNX3, SCRT2, SOHLH2, SOX18, SOX8, SOX9, SP2, SP3, SP4, SP8, SP9, SPIC, TBP, TBX1, TBX19, TBX21, TBX4, TBX5, TBXT, TCF7, TCF7L1, TCFL5, TEAD1, TEAD2, TEAD3, TEAD4, TEF, TFAP2A, TFAP2B, TFAP2C, TFDP1, TFE3, TFEB, TFEC, THRB, TP53, TP73, UNCX, USF1, VAX1, VAX2, XBP1, YY2, ZBED1, ZBED4, ZBTB11, ZBTB12, ZBTB14, ZBTB17, ZBTB24, ZBTB33, ZBTB7A, ZBTB7B, ZFP14, ZFP42, ZIC1, ZIC4, ZIC5, ZKSCAN1, ZNF135, ZNF148, ZNF184, ZNF213, ZNF257, ZNF281, ZNF320, ZNF343, ZNF35, ZNF354A, ZNF417, ZNF454, ZNF558, ZNF574, ZNF669, ZNF675, ZNF682, ZNF701, ZNF740, ZNF770, ZNF816, ZNF93
Column: supplementary_table_s1-s6_bbaf721.xlsx-Table_S4-Unnamed_9

Genes (13): BHLHE40, CEBPB, CHD1, CTCF, FOS, MAFK, MAZ, MXI1, POLR2A, RAD21, RCOR1, SMC3, USF2
Column: supplementary_table_s1-s6_bbaf721.xlsx-Table_S4-Unnamed_12

Genes (132): ARNT2, BACH1, BARX2, BATF, BATF3, BHLHE41, BNC2, CEBPA, CEBPE, CEBPG, CTCF, CTCFL, DMRTA1, E2F1, E2F2, E2F4, E2F8, EBF1, EBF3, EGR1, EGR4, ELF2, ELF4, ESR2, ETV2, FEZF2, FLI1, FOS, FOSL1, FOSL2, FOXB1, FOXC1, FOXC2, FOXD3, FOXE1, FOXP3, GATA6, GLIS3, HES1, HES2, HES5, HEY1, HNF1A, HNF1B, HOXA10, HOXA9, IRF5, JUNB, JUND, KLF11, KLF13, KLF16, KLF2, KLF4, KLF5, KLF7, MAF, MAFA, MAFF, MAX, MITF, MLX, MNT, MYC, MYCN, NFIB, NFIX, NRL, PATZ1, PAX2, PAX3, PAX5, PHOX2A, PHOX2B, PLAG1, PLAGL2, POU3F3, POU4F1, POU4F3, PRDM9, PROP1, REL, RELA, RORB, RORC, SOHLH2, SP2, SP5, SP8, SP9, TBP, TBX19, TCFL5, TEAD2, TFAP2A, TFAP2B, TFAP2C, TFE3, TFEB, TFEC, THRA, THRB, TP73, TRPS1, USF1, VAX1, VSX1, ZBED4, ZBTB24, ZBTB33, ZIC1, ZIC4, ZKSCAN3, ZNF148, ZNF213, ZNF320, ZNF324, ZNF343, ZNF354A, ZNF384, ZNF417, ZNF454, ZNF460, ZNF610, ZNF669, ZNF675, ZNF682, ZNF692, ZNF701, ZNF740, ZNF770, ZNF93
Column: supplementary_table_s1-s6_bbaf721.xlsx-Table_S4-Unnamed_13

Genes (41): ATF3, BHLHE40, CEBPB, CHD1, CHD2, CREB1, CTCF, EGR1, ELF1, ELK1, EP300, FOS, FOXK2, FOXM1, GABPA, HDAC2, JUND, MAFK, MAX, MAZ, MXI1, MYC, NRF1, POLR2A, RAD21, RCOR1, REST, SIN3A, SMC3, SP1, SRF, TAF1, TARDBP, TCF12, TEAD4, USF1, USF2, YY1, ZBTB33, ZBTB40, ZNF24
Column: supplementary_table_s1-s6_bbaf721.xlsx-Table_S4-Unnamed_16

Genes (281): ALX3, ARNT2, ASCL1, ATF4, ATF6, ATOH7, BARX2, BCL11A, BHLHE41, CDX2, CEBPA, CEBPB, CEBPD, CEBPE, CEBPG, CREB3L4, CREM, CTCF, CTCFL, CUX1, CUX2, DMRTA1, DMRTC2, DUX4, E2F1, E2F2, E2F4, E2F8, EBF1, EGR1, EGR2, EGR3, EGR4, EHF, ELF1, ELF2, ELF4, ELK1, ELK3, ELK4, EOMES, ESR2, ETS1, ETS2, ETV4, ETV5, ETV6, ETV7, EVX1, EVX2, FEV, FEZF2, FOS, FOSL1, FOSL2, FOXA1, FOXB1, FOXC1, FOXC2, FOXD2, FOXD3, FOXF2, FOXG1, FOXK2, FOXO4, FOXO6, FOXP1, FOXP3, FOXP4, GABPA, GATA1, GATA2, GATA4, GATA5, GATA6, GCM1, GLI3, GLIS3, GRHL1, GSC, GSC2, GSX1, HAND2, HES1, HES2, HES5, HES6, HEY2, HNF1A, HNF1B, HOXA4, HOXA6, HOXB3, HOXB6, HOXC8, HSF2, HSF4, IKZF1, INSM1, ISL2, JDP2, JUNB, JUND, KLF1, KLF10, KLF11, KLF13, KLF16, KLF2, KLF3, KLF4, KLF5, KLF6, KLF9, LBX2, MAF, MAFA, MAFF, MAX, MEF2A, MEF2B, MEF2C, MEF2D, MEIS2, MEOX2, MITF, MLX, MLXIPL, MNT, MSANTD3, MYBL1, MYBL2, MYC, MYCN, NFIB, NFIC, NFIX, NHLH1, NHLH2, NKX6-1, NKX6-2, NR1D1, NR1D2, NR1I2, NR4A2, NRL, OLIG3, ONECUT1, OTX2, OVOL1, OVOL2, PATZ1, PAX1, PAX2, PAX3, PAX5, PAX6, PAX8, PAX9, PHOX2A, PHOX2B, PITX3, PLAG1, PLAGL2, POU3F1, POU3F3, POU4F1, POU4F2, POU4F3, POU5F1B, POU6F1, POU6F2, PPARG, PRDM9, PROP1, RARB, RARG, RAX2, REL, REST, RFX1, RFX2, RFX3, RFX5, RFX7, RORB, RORC, RREB1, SIX2, SOX14, SOX8, SOX9, SP1, SP2, SP3, SP4, SP8, SP9, SPIB, SPIC, SREBF1, SRY, TBP, TBR1, TBX18, TBX2, TBX4, TBX5, TCF12, TCF21, TCF3, TCFL5, TFAP2A, TFAP2B, TFAP2C, TFCP2, TFDP1, TFE3, TFEB, TFEC, TGIF2LY, THRA, THRB, TP53, TP63, TP73, TRPS1, TWIST1, UNCX, USF1, USF2, VAX1, VAX2, VEZF1, VSX1, VSX2, YY2, ZBED1, ZBED4, ZBTB11, ZBTB14, ZBTB17, ZBTB18, ZBTB24, ZBTB33, ZBTB7A, ZFP14, ZFP42, ZFP57, ZIC1, ZIC4, ZIC5, ZNF135, ZNF136, ZNF143, ZNF148, ZNF175, ZNF184, ZNF213, ZNF281, ZNF320, ZNF341, ZNF35, ZNF354A, ZNF382, ZNF417, ZNF454, ZNF460, ZNF530, ZNF549, ZNF610, ZNF675, ZNF677, ZNF684, ZNF701, ZNF707, ZNF740, ZNF76, ZNF770, ZNF816, ZNF93
Column: supplementary_table_s1-s6_bbaf721.xlsx-Table_S4-Unnamed_17

Genes (32): CEBPB, CHD1, CREB1, CTCF, EGR1, ELF1, ELK1, EP300, FOS, FOXM1, GABPA, HDAC2, JUND, MAFK, MAX, MAZ, MYC, NRF1, POLR2A, RAD21, RCOR1, REST, RFX5, SIN3A, SRF, TAF1, TARDBP, TCF12, TCF7L2, ZBTB33, ZBTB40, ZNF24
Column: supplementary_table_s1-s6_bbaf721.xlsx-Table_S4-Unnamed_20

Genes (227): ALX3, ATF2, ATF3, BACH1, BACH2, BARX2, BATF, BCL11A, BNC2, CDX2, CEBPA, CEBPD, CEBPE, CEBPG, CLOCK, CREB1, CREB3L4, CTCF, CTCFL, DBP, DMRTA1, DUX4, DUXA, E2F1, E2F2, E2F4, E2F6, E2F8, EGR1, EGR2, EGR3, EGR4, EHF, ELF1, ELF2, ELF3, ELF4, ELK1, ELK3, ELK4, ESR1, ESR2, ETS1, ETS2, ETV3, ETV4, ETV6, ETV7, FEZF2, FIGLA, FLI1, FOS, FOSL1, FOSL2, FOXA1, FOXC2, FOXD3, FOXK1, FOXP3, FOXP4, GABPA, GLI3, GLIS3, GRHL1, GSX1, HES1, HES2, HES5, HEY2, HNF1A, HOXA10, HOXA9, HOXD9, HSF1, HSF2, HSF4, ISL2, JUNB, JUND, KLF10, KLF12, KLF13, KLF16, KLF2, KLF3, KLF4, KLF5, KLF6, KLF9, LBX2, MAF, MAFA, MAFF, MEF2A, MEF2C, MEOX2, MNT, MYC, MYCN, NFIB, NFIC, NFIL3, NFIX, NHLH1, NHLH2, NKX2-8, NKX6-1, NKX6-2, NOTO, NR1I2, NR5A1, NR6A1, NRL, OLIG3, ONECUT3, OSR1, OTX2, PATZ1, PAX1, PAX2, PAX3, PAX8, PAX9, PHOX2A, PHOX2B, PITX1, PITX2, PITX3, PKNOX1, PLAGL2, POU3F1, POU3F2, POU3F3, POU4F1, POU4F3, POU5F1B, PPARG, PRDM9, PROP1, REL, REST, RFX1, RFX2, RFX3, RFX4, RHOXF1, RORB, RORC, RREB1, SCRT1, SCRT2, SIX1, SIX2, SNAI1, SP2, SP3, SP4, SP8, SP9, SREBF1, SREBF2, TBP, TBX19, TCF12, TCF3, TCF4, TCF7, TCF7L1, TCF7L2, TCFL5, TEF, TFAP2A, TFAP2B, TFAP2C, TFAP2E, TFCP2, TFDP1, THAP1, THRA, THRB, TP53, TP63, TP73, TWIST1, UNCX, USF1, VAX1, VAX2, VSX1, XBP1, ZBED4, ZBTB11, ZBTB14, ZBTB24, ZBTB7A, ZBTB7C, ZFP14, ZIC1, ZIC4, ZIC5, ZNF148, ZNF157, ZNF16, ZNF213, ZNF214, ZNF317, ZNF320, ZNF341, ZNF343, ZNF35, ZNF354A, ZNF384, ZNF417, ZNF418, ZNF454, ZNF530, ZNF549, ZNF558, ZNF574, ZNF610, ZNF675, ZNF692, ZNF701, ZNF740, ZNF76, ZNF816, ZNF93
Column: supplementary_table_s1-s6_bbaf721.xlsx-Table_S4-Unnamed_21

Genes (22): CHD2, CTCF, ELF1, EP300, FOXM1, GABPA, JUND, MAX, MXI1, NRF1, RAD21, RCOR1, REST, SIN3A, SMC3, TAF1, TCF12, TEAD4, USF1, USF2, YY1, ZBTB33
Column: supplementary_table_s1-s6_bbaf721.xlsx-Table_S4-Unnamed_24

Genes (222): ARNT2, ATF2, ATOH7, BACH2, BATF, BATF3, BCL11A, BHLHE41, BNC2, CDX1, CDX2, CDX4, CLOCK, CREB1, CREB3, CREB3L1, CREB3L4, CREM, CTCF, CTCFL, DUX4, DUXA, E2F1, E2F2, E2F4, EBF3, EGR1, EGR4, EHF, ELF1, ELF2, ELF3, ELF4, ELK3, ELK4, EPAS1, ERF, ESR2, ETS2, ETV1, ETV2, ETV3, ETV4, ETV6, ETV7, EVX1, FERD3L, FEZF2, FLI1, FOS, FOSL1, FOSL2, FOXB1, FOXC1, FOXC2, FOXD2, FOXD3, GABPA, GATA5, GATA6, GLI3, GLIS2, GLIS3, GSX1, HES1, HES2, HES5, HEY1, HEY2, HNF1A, HNF1B, HNF4A, HNF4G, HOXA10, HOXB13, HOXD9, JDP2, JUN, JUNB, JUND, KLF1, KLF10, KLF12, KLF13, KLF14, KLF16, KLF2, KLF4, KLF5, KLF7, KLF9, MAF, MAFA, MAFK, MAX, MAZ, MEF2A, MEF2C, MEIS1, MEIS2, MEIS3, MITF, MIXL1, MLXIPL, MNX1, MYBL2, MYC, MYCN, NEUROD1, NFE2, NFIC, NFIX, NKX2-4, NKX2-8, NKX6-2, NOTO, NR2C2, NR3C2, PATZ1, PAX6, PAX8, PBX2, PGR, PHOX2A, PHOX2B, PLAG1, PLAGL2, POU3F1, POU3F2, POU3F3, POU3F4, POU4F1, POU4F3, POU5F1B, PPARG, PRDM9, PROP1, PROX1, RARB, RARG, REL, RELA, REST, RFX1, RFX2, RFX3, RORA, RORB, RORC, RREB1, RXRB, SHOX, SOHLH2, SP2, SP3, SP4, SP8, SP9, SPIB, SRY, TBP, TBX19, TBX21, TBXT, TCF21, TCFL5, TFAP2A, TFAP2B, TFAP2C, TFAP2E, TFAP4, TFCP2, TFE3, TFEB, TGIF2LX, TGIF2LY, THRA, THRB, TRPS1, TWIST1, UNCX, USF1, VAX1, XBP1, YY2, ZBED1, ZBED4, ZBTB11, ZBTB14, ZBTB18, ZBTB24, ZBTB33, ZBTB6, ZBTB7A, ZBTB7B, ZBTB7C, ZEB1, ZFP14, ZFP42, ZIC4, ZIC5, ZKSCAN5, ZNF148, ZNF157, ZNF16, ZNF175, ZNF184, ZNF213, ZNF24, ZNF281, ZNF320, ZNF35, ZNF354A, ZNF384, ZNF454, ZNF460, ZNF549, ZNF669, ZNF675, ZNF677, ZNF701, ZNF93
Column: supplementary_table_s1-s6_bbaf721.xlsx-Table_S4-Unnamed_25

Genes (28): ATOH7, CTCF, CTCFL, EBF1, FEZF2, HNF1A, MEF2A, MXI1, NR1I2, OLIG3, PHOX2B, POU2F1, POU3F1, POU4F1, POU4F3, POU5F1B, PRDM9, TFAP2A, TFAP2B, TFAP2C, TFAP4, ZIC4, ZNF320, ZNF354A, ZNF530, ZNF701, ZNF76, ZNF816
Column: supplementary_table_s1-s6_bbaf721.xlsx-Table_S4-Unnamed_29

Genes (44): ATF3, BHLHE40, CEBPB, CHD1, CHD2, CREB1, CTCF, EGR1, ELF1, ELK1, EP300, FOS, FOXK2, FOXM1, GABPA, HDAC2, JUND, MAFK, MAX, MAZ, MXI1, MYC, NRF1, POLR2A, RAD21, RCOR1, REST, RFX5, SIN3A, SMC3, SP1, SRF, TAF1, TARDBP, TCF12, TCF7L2, TEAD4, USF1, USF2, YY1, ZBTB33, ZBTB40, ZNF24, ZNF274
Column: supplementary_table_s1-s6_bbaf721.xlsx-Table_S6-Unnamed_3

Paper: PMC12796812
